Paper: PMC5735846
Gene lists read by software from the paper's tables and supplementary files (Rummagene). Names were converted to human gene symbols, whatever the organism studied; row order is not kept.

Column: v1.xml-Table_5-Gene
Genes (19): REEP5, VCP, MYOCD, GPI, RAB7A, EMC7, PSMB2, CHMP2A, SNRPD3, TAGLN, MYH11, SMTN, VPS29, PSMB4, SOX2, LTAP1, CNN1, CALD1, NANOG
